Gene lists read by software from the paper's tables and supplementary files (Rummagene). Names were converted to human gene symbols, whatever the organism studied; row order is not kept.

Genes (12): CXCL9 CCL19 CCL23 CXCL10 TNFRSF11B CCL2 FGF21 CCL28 IL10RB IL1A HGF CXCL11
Column: 13098_2025_Article_1875.nxml-Table_1-Outcome

Paper: PMC12308995
